Paper: PMC12314519
Gene lists read by software from the paper's tables and supplementary files (Rummagene). Names were converted to human gene symbols, whatever the organism studied; row order is not kept.

Column: can-24-2528_table_s4_suppst4.xlsx-Sheet1-Unnamed_1
Genes (7): SAT1 CCL21 TTR ACKR1 PI16 FABP5 STMN1

Column: can-24-2528_table_s4_suppst4.xlsx-Sheet1-Unnamed_2
Genes (6): JUN LTBP4 ITGB1 TUBA1B CLU FABP4

Column: can-24-2528_table_s4_suppst4.xlsx-Sheet1-Unnamed_3
Genes (6): PDPN CXCL12 CXCR4 H4C3 MADCAM1 MT2A

Column: can-24-2528_table_s4_suppst4.xlsx-Sheet1-Unnamed_4
Genes (7): MT1M FBLN5 CPM MMRN1 VIM HMGN2 PTGDS

Column: can-24-2528_table_s4_suppst4.xlsx-Sheet1-Unnamed_5
Genes (6): FKBP5 SERPINE2 WFS1 FBLN2 LGALS1 CD320
